Paper: PMC12296510 (part 3 of 3)
Gene lists read by software from the paper's tables and supplementary files (Rummagene). Names were converted to human gene symbols, whatever the organism studied; row order is not kept.

Column: mmc5.xlsx-Table_S4B-Unnamed_9
Genes (2119): AAK1 ABCC1 ABCC4 ABCC5 ABCF1 ABI1 ABI2 ABL1 ABL2 ABLIM1 ABLIM3 ACACA ACAP2 ACBD3 ACBD4 ACBD5 ACIN1 ACLY ACOT9 ACOX1 ACTN4 ACTR10 ACVR1B ADAM17 ADAM9 ADAR ADD2 ADGRE5 AFAP1 AFAP1L2 AFDN AFF1 AFF4 AFG3L2 AFTPH AGAP3 AGFG1 AGGF1 AGK AGO2 AHCTF1 AHCYL1 AHNAK AHNAK2 AIFM1 AJUBA AKAP1 AKAP12 AKAP13 AKAP17A AKAP8 AKR1B10 AKT1S1 AKT3 ALDH1A1 ALDH2 ALDOA ALS2 AMBRA1 AMOTL1 AMOTL2 ANAPC1 ANAPC2 ANAPC5 ANK1 ANK2 ANK3 ANKHD1 ANKIB1 ANKLE2 ANKRD11 ANKRD12 ANKRD17 ANKRD27 ANKRD50 ANKRD54 ANKZF1 ANLN ANP32B ANXA13 ANXA2 AP2A1 AP3D1 APC API5 APIP APLP2 APTX ARFGAP2 ARFGEF1 ARFGEF2 ARFIP1 ARGLU1 ARHGAP1 ARHGAP12 ARHGAP17 ARHGAP21 ARHGAP23 ARHGAP27 ARHGAP29 ARHGAP31 ARHGAP32 ARHGAP35 ARHGAP39 ARHGEF11 ARHGEF12 ARHGEF16 ARHGEF2 ARHGEF26 ARHGEF28 ARHGEF7 ARID1A ARID1B ARID2 ARID4A ARID4B ARK2N ARL6IP4 ARL6IP6 ARMC1 ARPC1B ASAP1 ASAP2 ASH1L ASH2L ASPH ASPM ASPSCR1 ASXL2 ATAD5 ATAT1 ATF2 ATF7 ATF7IP ATG13 ATN1 ATP1A1 ATP2A2 ATP2B1 ATP5F1B ATP5MG ATP5MK ATP5PO ATP6AP2 ATP7A ATRIP ATRX ATXN1L ATXN2 ATXN2L AUTS2 AXIN1 AXL BABAM1 BACC1 BAG2 BAG3 BAG4 BAG6 BAHD1 BAIAP2 BAIAP2L1 BAP1 BASP1 BAZ1A BAZ1B BAZ2A BBX BCAR3 BCAS3 BCKDHA BCL2L12 BCL2L13 BCL7A BCL7C BCL9 BCL9L BCLAF1 BCOR BCORL1 BDP1 BICC1 BICD1 BICD2 BLM BLTP1 BLTP3B BMP2K BNIP3 BOD1L1 BOP1 BORCS6 BPTF BRAF BRAP BRCA1 BRCA2 BRD1 BRD4 BRD7 BRD8 BRD9 BRF1 BRI3BP BRIP1 BRMS1 BRSK1 BRWD1 BTBD7 BUB1 BUB1B BUB3 BUD13 C19orf33 C19orf44 C1QBP C1orf116 C1orf174 C1orf198 C1orf226 C1orf35 C1orf52 C1orf53 C2CD2 C2CD2L C2CD5 C6orf47 C9orf40 C9orf78 CABLES1 CABLES2 CACTIN CACYBP CAD CALU CAMK2D CAMK2G CAMKK1 CAMSAP1 CAMSAP2 CAMSAP3 CAND1 CANX CAP1 CAP2 CAPRIN1 CARHSP1 CARMIL1 CASC3 CASK CASKIN2 CASP8AP2 CAST CASZ1 CAV1 CAVIN3 CBLL1 CBX4 CBX5 CBX8 CC2D1A CC2D1B CCAR1 CCAR2 CCDC117 CCDC124 CCDC137 CCDC6 CCDC82 CCDC88A CCDC88C CCDC93 CCDC97 CCM2 CCNB2 CCNE1 CCNK CCNL1 CCNT1 CCNY CCP110 CCSAP CCT4 CD276 CD2AP CD2BP2 CD99 CD99L2 CDC16 CDC20 CDC23 CDC25B CDC42BPA CDC42BPB CDC42EP1 CDC42EP4 CDC5L CDC6 CDC7 CDC73 CDCA2 CDCP1 CDK11A CDK11B CDK12 CDK13 CDK17 CDK7 CDK9 CDKN1B CDKN2AIP CDR2 CDS2 CDT1 CDYL CELSR1 CELSR2 CELSR3 CEMIP2 CENPC CENPF CENPT CEP112 CEP131 CEP135 CEP170 CEP170B CEP192 CEP350 CEP41 CERT1 CETN2 CFAP97 CGN CHAF1A CHAMP1 CHD3 CHD4 CHD6 CHD8 CHD9 CHERP CHTF18 CIAPIN1 CIC CIRBP CIT CKAP4 CKAP5 CLASP1 CLASP2 CLASRP CLCC1 CLDN23 CLINT1 CLIP1 CLIP2 CLIP4 CLMN CLN6 CLOCK CLSPN CLTA CLTC CNBP CNKSR2 CNNM1 CNNM4 CNOT12 CNOT2 CNOT3 CNPY2 CNTNAP1 COBLL1 COIL COMMD10 COPA COPB2 COX16 COX4I1 COX6C CPEB2 CPNE3 CPSF2 CPSF7 CREBBP CRK CRNKL1 CRTC1 CRYBG1 CRYBG3 CSDE1 CSNK1D CSNK1E CSNK1G3 CSPP1 CTBP2 CTDSPL2 CTNNA1 CTNNAL1 CTNNB1 CTNND1 CTPS1 CTPS2 CTR9 CTSL CTTN CTTNBP2NL CUL4B CUX1 CWC22 CWC25 CWF19L2 CXXC1 CXorf38 CYB5B CYFIP1 CYLD DAXX DAZAP1 DBF4 DBN1 DBNL DCAF1 DCAF10 DCAF15 DCBLD2 DCLK2 DCLRE1A DCP1A DCP1B DCTN2 DCUN1D5 DDA1 DDHD1 DDX10 DDX17 DDX20 DDX21 DDX23 DDX3X DDX46 DDX47 DDX50 DDX54 DDX59 DEAF1 DEDD DEF8 DEK DENND4A DENND4B DENND4C DENND5B DENR DERL1 DGCR8 DHRS4 DHX16 DHX36 DHX37 DHX38 DHX8 DHX9 DIDO1 DIS3L2 DKC1 DLAT DLG1 DLG5 DLGAP5 DMAC2 DMAP1 DMXL1 DMXL2 DNAAF2 DNAJB14 DNAJB2 DNAJB6 DNAJC1 DNAJC16 DNM1 DNMT1 DNTTIP1 DOCK1 DOCK10 DOCK11 DOCK4 DOCK6 DOCK7 DOT1L DPF2 DPY30 DROSHA DSG2 DSN1 DTL DTX2 DTX3L DUS3L DVL2 DYNC2I1 DYRK1A E2F7 E2F8 EAPP ECT2 EDC3 EEF1A1 EEF1B2 EEF1D EEF2 EEF2K EEPD1 EFHD2 EGFR EGLN1 EHBP1 EHBP1L1 EHMT1 EHMT2 EI24 EIF2AK1 EIF2AK2 EIF2AK3 EIF2B2 EIF2S2 EIF3A EIF3D EIF3H EIF3K EIF4A3 EIF4B EIF4EBP1 EIF4EBP2 EIF4ENIF1 EIF4G1 EIF4G2 ELAC2 ELAVL1 ELF2 ELFN2 ELL ELOA EMC2 EMD EML1 EML3 EML4 EMSY ENAH ENO1 EP300 EP400 EPB41L1 EPB41L2 EPB41L4A EPC2 EPHA2 EPN1 EPN2 EPRS1 EPS15 EPS15L1 EPS8L2 EPS8L3 ERAL1 ERBB2 ERBIN ERC1 ERCC5 ERCC6 ERCC6L ERCC6L2 ERRFI1 ESF1 ESS2 ESYT1 ESYT2 ETHE1 ETV3 ETV6 EXOC4 EXOSC10 EXOSC2 EZH1 EZH2 F11R F2RL1 FAM117A FAM117B FAM120A FAM120B FAM133B FAM13A FAM169A FAM171A1 FAM171B FAM193A FAM219A FAM50A FAM53C FAM76B FAM91A1 FANCI FANCM FARP1 FASN FASTKD2 FASTKD4 FBL FBRSL1 FBXL19 FBXO28 FBXO38 FCHO2 FCHSD2 FGD1 FGD4 FGD6 FHIP1B FIP1L1 FKBP15 FKBP4 FLII FLNA FLNB FMN2 FMNL1 FMNL2 FNBP4 FNDC3B FNIP1 FOSL1 FOXC1 FOXK1 FOXK2 FRMD4A FRMD6 FRMD8 FSCN1 FSD1 FUBP1 FXR2 FYCO1 FZD6 G3BP1 G6PD GAPVD1 GAS2L1 GBF1 GDAP1 GIGYF1 GIGYF2 GIT1 GIT2 GJA1 GLI4 GLS GMIP GMPS GNAI3 GNG12 GNL3L GNPTAB GOLGA1 GOLGA2 GOLGA5 GOLPH3 GON4L GORAB GORASP1 GORASP2 GOT2 GPAT3 GPATCH2 GPATCH2L GPATCH4 GPATCH8 GPBP1 GPD2 GPHN GPRC5A GPRIN1 GPRIN2 GPRIN3 GPS1 GRAMD1A GRAMD1B GRB10 GRB7 GRSF1 GSE1 GSS GTF2F1 GTF2I GTF3C1 GTF3C2 GTF3C5 GTPBP1 GTPBP4 GTSE1 H1-10 H1-3 H1-4 HABP4 HADHA HAPSTR1 HASPIN HAT1 HAX1 HCFC1 HDAC1 HDAC4 HDAC7 HDGF HDGFL2 HEATR3 HEATR5B HECTD1 HECW1 HECW2 HELB HELLS HELZ HERC1 HEXIM2 HIPK2 HIRIP3 HIVEP1 HIVEP2 HJURP HLCS HMGN1 HMGN3 HMGXB4 HNRNPA1 HNRNPA2B1 HNRNPA3 HNRNPAB HNRNPC HNRNPD HNRNPH1 HNRNPK HNRNPL HNRNPLL HNRNPM HNRNPR HNRNPU HOMEZ HOXA3 HP1BP3 HPS4 HRH1 HSP90AA1 HSP90B1 HSPA13 HSPA4 HSPA4L HSPD1 HTATSF1 HTT HUWE1 IBTK ICE1 ICE2 IFNAR2 IFT22 IFT43 IFT54 IGF1R IGF2R IGFBP4 IKBKG IL10RB IL6ST ILKAP ILRUN INAVA INCENP INF2 INO80B INO80E INPP5J INTS1 INTS10 INTS14 IQCE IQSEC2 IRAK1 IRF2BP1 IRF2BP2 IRF2BPL IRS1 IRS2 ITCH ITGB1BP1 ITGB4 ITPKA ITPKB ITPR1 ITPR3 ITPRID2 ITSN1 ITSN2 IWS1 JADE1 JADE2 JAG1 JMJD1C JPH2 JPT1 JPT2 JUND JUP KANK2 KANSL1 KAT5 KAT7 KATNA1 KBTBD11 KCNMA1 KCTD3 KDM1B KDM2A KDM2B KDM3B KDM4A KDM5A KHDRBS1 KHSRP KIAA1549 KIAA1671 KIDINS220 KIF11 KIF13A KIF16B KIF18A KIF18B KIF20A KIF20B KIF22 KIF23 KIF2A KIF2C KIF4A KIFC1 KIFC3 KLC2 KLC4 KLF13 KLF16 KLF3 KLF4 KLHL22 KLRG2 KMT2A KMT2B KMT2C KMT2D KMT2E KNL1 KNOP1 KPNA2 KPNA4 KPNB1 KRT13 KRT18 KSR1 KTN1 LAMC2 LAMTOR1 LARP1 LARP1B LARP4 LARP4B LARP6 LARP7 LASP1 LBR LCA5 LDB1 LEMD2 LEMD3 LEO1 LETM1 LGALS3BP LIG1 LIG3 LIMA1 LIMCH1 LIMD1 LIN54 LIN9 LLGL1 LMNA LMNB1 LMNB2 LMO7 LMTK2 LNPEP LNPK LPIN1 LPIN2 LRP12 LRP6 LRP8 LRPAP1 LRPPRC LRRC41 LRRFIP1 LRRFIP2 LSM14A LSR LUC7L LUC7L2 LUC7L3 LUZP1 MACF1 MAD1L1 MADD MAGED2 MAGEE1 MAGI3 MAML1 MAP1A MAP1B MAP1S MAP2 MAP2K2 MAP2K6 MAP3K1 MAP3K11 MAP3K20 MAP3K21 MAP3K7 MAP4 MAP4K4 MAP7 MAP7D1 MAP7D2 MAP7D3 MAP9 MAPKAP1 MAPKAPK3 MARCKS MARCKSL1 MARK2 MARK3 MAST2 MAST4 MATR3 MAVS MBD2 MBD3 MBD4 MBOAT7 MBP MCM10 MCM2 MCM3AP MCM4 MCM6 MCM9 MCMBP MCRIP1 MCRIP2 MDC1 MDH2 MDM2 MEA1 MEAK7 MECR MED1 MED13 MED13L MED14 MED15 MED19 MED26 MED9 MEF2D MELK MEPCE MET METTL14 METTL16 METTL3 MFAP1 MFF MFHAS1 MFN1 MGA MIA2 MIA3 MICAL3 MICALL1 MICALL2 MID1 MIDEAS MIEF1 MIER1 MIGA2 MINK1 MISP MKI67 MKNK1 MLF2 MLLT1 MLLT3 MLPH MOB1B MOB4 MON1B MON2 MORC2 MORC3 MPDZ MPG MPHOSPH8 MPLKIP MPP2 MPRIP MRC2 MRE11 MRM3 MRPL14 MRPL45 MRPL9 MRPS16 MRPS17 MRPS2 MRPS31 MRPS34 MRTFB MSH6 MSL1 MSL3 MSN MTA1 MTA2 MTCL1 MTCL3 MTDH MTFR1 MTFR1L MTIF2 MTMR1 MTMR10 MTMR12 MTMR3 MTSS2 MTUS1 MTX1 MUC5B MYBBP1A MYC MYCBP2 MYH10 MYH9 MYLK MYO18A MYO9B MYOF MYPOP MYRF N4BP1 NAA10 NAA15 NAA30 NASP NAV2 NAV3 NBN NCAPG NCAPH NCAPH2 NCBP3 NCKAP5L NCOA2 NCOA3 NCOA5 NCOA7 NCOR1 NCOR2 NDC1 NDE1 NDRG1 NDUFAF4 NDUFV3 NEDD4 NEDD4L NEK1 NEK3 NEK9 NELFA NELFE NEO1 NF1 NFAT5 NFATC2IP NFATC3 NFE2L2 NFIA NFIB NFIC NHERF1 NHERF2 NHS NHSL1 NHSL2 NHSL3 NIPBL NKAP NKTR NOA1 NOB1 NOL12 NOL4L NOL8 NOLC1 NOM1 NONO NOP2 NOP53 NOP56 NOP58 NOPCHAP1 NOSIP NPAS2 NPDC1 NPM1 NR1H2 NR3C1 NRIP1 NSD1 NSD2 NSD3 NSUN2 NT5C NTHL1 NUCB1 NUCB2 NUCKS1 NUCLEOLIN NUDC NUF2 NUFIP2 NUMA1 NUMB NUMBL NUP107 NUP153 NUP155 NUP160 NUP210 NUP214 NUP35 NUP50 NUP58 NUP93 NUP98 NUSAP1 OBI1 OCIAD2 OCLN OFD1 OIP5 ORC1 ORC2 OSBP OSBPL10 OSBPL11 OSBPL5 OSBPL8 OSTM1 OTUD4 P2RY2 PA2G4 PABIR2 PABPN1 PACSIN3 PAF1 PAICS PAIP1 PAK2 PAK4 PALLD PALM PALM2AKAP2 PALS1 PALS2 PAM PAN2 PAPOLA PARD3 PARN PARP4 PATL1 PAWR PAXBP1 PAXIP1 PAXX PBK PBRM1 PBXIP1 PC PCBP2 PCDH7 PCF11 PCIF1 PCM1 PCYT1A PDCD11 PDCD2L PDCD4 PDCL3 PDE3A PDE4D PDHA1 PDIA4 PDLIM1 PDLIM5 PDLIM7 PDPK1 PDS5A PDS5B PDXDC1 PEA15 PEAK1 PEAR1 PEBP1 PER1 PES1 PEX1 PEX14 PFAS PFDN4 PFKFB2 PFKP PGAM5 PGM2 PGM3 PGM5 PGRMC2 PHACTR2 PHACTR4 PHC1 PHC2 PHC3 PHF1 PHF12 PHF14 PHF20 PHF3 PHF6 PHF8 PHKA2 PHKB PHLDA2 PHLDB1 PHLDB2 PHRF1 PI4K2A PIAS1 PIAS2 PIGB PIK3C2A PIKFYVE PIMREG PIP5K1A PITPNM1 PITPNM2 PKD2 PKMYT1 PKN1 PKN2 PKP2 PKP3 PKP4 PLAA PLEC PLEKHA3 PLEKHA5 PLEKHA6 PLEKHA7 PLEKHF1 PLEKHG3 PLEKHM1 PLEKHM2 PLK1 PLOD2 PLPP6 PML PMS2 PNN PNPLA6 POC5 POGZ POLA1 POLA2 POLDIP2 POLR1A POLR1E POLR1F POLR1G POLR2A POLR2C POLR2M POLR3C POLRMT POM121 PPFIA1 PPFIBP1 PPFIBP2 PPHLN1 PPIG PPIP5K2 PPM1H PPP1CA PPP1R10 PPP1R12A PPP1R12B PPP1R12C PPP1R13L PPP1R18 PPP1R35 PPP1R8 PPP1R9A PPP2R3A PPP4R3A PPP6R3 PQBP1 PRAG1 PRC1 PRDM2 PRICKLE3 PRKAA1 PRKAB2 PRKCA PRKCD PRKCI PRKD2 PRKD3 PRKDC PRKRA PROSER2 PRP4K PRPF3 PRPF38B PRPF40A PRPF40B PRPF6 PRR12 PRR5 PRRC2A PRRC2B PRRC2C PSEN1 PSIP1 PSMA1 PSMA2 PSMA3 PSMA5 PSMD11 PSMD2 PSMD4 PSMF1 PSMG1 PSRC1 PTK2 PTK2B PTPN1 PTPN12 PTPN13 PTPN14 PTPRJ PTPRM PUM2 PWP1 PWWP2B PXN PYGO2 PYM1 QSER1 RAB10 RAB11B RAB11FIP1 RAB11FIP2 RAB11FIP5 RAB13 RAB14 RAB18 RAB1A RAB27A RAB5B RAB6A RAB7A RABEP1 RABGAP1 RABGEF1 RABL6 RACGAP1 RACK1 RAD18 RAD23B RAD51AP1 RAD51C RAD54L2 RAD9A RAF1 RAI1 RAI14 RALBP1 RALGAPA1 RALGAPA2 RALGAPB RALGPS2 RALY RAN RANBP1 RANBP10 RANBP2 RANBP3 RANBP9 RAP1GAP RAPGEF6 RAPH1 RARS1 RASAL2 RASEF RASSF1 RASSF2 RASSF3 RASSF6 RAVER1 RB1 RB1CC1 RBBP4 RBBP5 RBBP6 RBBP7 RBL1 RBL2 RBM10 RBM12 RBM12B RBM14 RBM15 RBM15B RBM20 RBM25 RBM27 RBM3 RBM33 RBM39 RBM42 RBM6 RBMX RBMX2 RBPJ RBSN RC3H1 RCN1 RCOR1 RELCH RELL1 REPS1 RERE RESF1 RETREG2 RETREG3 REV1 REXO1 RFC1 RFFL RFTN1 RFWD3 RFX1 RFX7 RGPD8 RGS3 RHBDF1 RHBDF2 RHPN2 RIC1 RIC8A RICTOR RIF1 RIN1 RIN2 RIN3 RING1 RIOK2 RIPOR1 RITA1 RLF RMP64 RNASEH1 RNF169 RNF185 RNF213 RNF214 RNF34 RNF8 RNPS1 ROCK2 ROR1 RPAP2 RPL10 RPL13 RPL18A RPL19 RPL23 RPL26 RPL28 RPL29 RPL3 RPL4 RPL7 RPLP1 RPP25 RPRD2 RPS10 RPS11 RPS18 RPS2 RPS23 RPS26 RPS27 RPS28 RPS3A RPS4X RPS6 RPS6KA1 RPS6KA3 RPS6KB1 RPS6KC1 RPS9 RPTOR RPUSD2 RRAGC RRAS RREB1 RRM1 RRN3 RRP12 RRP15 RRP1B RRP8 RRP9 RSF1 RSL1D1 RTF1 RTKN RTN4 RXYLT1 S100A16 SAAL1 SACK1B SACK1D SACK1G SACK1H SAFB2 SAMD4A SAMD4B SAP130 SAP30BP SARNP SART1 SART3 SASH1 SATB2 SBNO1 SCAF1 SCAF11 SCAF4 SCAF8 SCAMP2 SCAMP3 SCLT1 SCRIB SCYL1 SDC1 SDCCAG8 SDHA SEC16A SEC23IP SEC24A SEC24C SEC31A SEC61B SEC62 SEMA4C SEMA4D SENP3 SEPTIN11 SEPTIN6 SEPTIN7 SEPTIN9 SERBP1 SETD1A SETD1B SETD2 SETMAR SETX SF1 SF3B1 SF3B2 SF3B3 SFPQ SFSWAP SFXN1 SH2D3A SH2D5 SH3BP2 SH3BP5 SH3BP5L SH3RF1 SHB SHC1 SHKBP1 SHMT2 SHROOM2 SHROOM3 SHTN1 SIL1 SIN3A SIPA1 SIPA1L1 SIPA1L3 SIRT1 SIRT6 SIX5 SLAIN2 SLBP SLC12A2 SLC12A6 SLC12A7 SLC15A4 SLC16A1 SLC16A3 SLC19A1 SLC20A2 SLC23A2 SLC25A1 SLC25A15 SLC25A3 SLC25A5 SLC25A6 SLC26A2 SLC29A1 SLC2A13 SLC35B2 SLC35H1 SLC38A1 SLC4A1AP SLC4A2 SLC4A4 SLC4A7 SLC4A8 SLC6A6 SLC7A11 SLC9A7 SLF1 SLF2 SLFN13 SLK SLX4 SLX4IP SMAD2 SMAD3 SMARCA2 SMARCAD1 SMARCAL1 SMARCB1 SMARCC1 SMARCC2 SMARCD2 SMARCE1 SMC1A SMC4 SMC5 SMCR8 SMG1 SMG8 SMG9 SMNDC1 SMTN SNAP23 SNAPC4 SNAPC5 SNAPIN SNIP1 SNRK SNRNP27 SNRNP70 SNRPD2 SNTB2 SNW1 SNX1 SNX11 SNX17 SOCS6 SON SORBS1 SOS1 SOX13 SP2 SPAG1 SPAG9 SPCS2 SPECC1 SPECC1L SPEN SPIN1 SPP1 SPRED2 SPRY2 SPTBN1 SPTY2D1 SQOR SQSTM1 SRC SRCAP SRFBP1 SRGAP1 SRGAP2 SRGAP3 SRP72 SRPK2 SRPRB SRRM1 SRRM2 SRRT SRSF1 SRSF11 SRSF2 SRSF3 SRSF5 SRSF6 SRSF7 SRSF9 SSBP1 SSBP2 SSR1 SSR3 SSRP1 STARD3NL STAU1 STAU2 STIM1 STIM2 STK10 STK11IP STK24 STK26 STK3 STK4 STMN1 STOML2 STRA6 STRIP1 STRN STRN3 STRN4 STT3B STUB1 STX12 STX4 STX8 STXBP5 SUCO SUDS3 SUGP1 SUN1 SUPT16H SUPT20H SUPT5H SUPT6H SUZ12 SVIL SYBU SYMPK SYNCRIP SYNE1 SYNE2 SYNJ1 SYNJ2 SYNM SYNPO SYT13 SYTL4 SZT2 TAB2 TAB3 TACC1 TACC2 TAF1 TAF10 TAF15 TAF1D TAF3 TAF4 TAF5 TAF6L TALDO1 TANC1 TANC2 TAOK1 TAOK2 TAOK3 TARS1 TASOR TASOR2 TATDN2 TBC1D1 TBC1D10B TBC1D23 TBC1D4 TBC1D5 TBCK TBX2 TBX3 TCEAL4 TCERG1 TCF12 TCF20 TCF25 TCF7L2 TCOF1 TDRD7 TEPSIN TERF1 TERF2 TET2 TEX2 TEX264 TFDP1 TFDP2 TFPT TGFB1I1 TGFBR2 TGIF1 THOC1 THOC2 THOC5 THRAP3 THSD1 TICRR TIMELESS TIMM44 TIMM50 TIMM8A TJAP1 TJP1 TJP2 TJP3 TKT TLE3 TLE4 TLK2 TLN1 TMED10 TMED8 TMEM115 TMEM131 TMEM132A TMEM160 TMEM164 TMEM17 TMEM179B TMEM245 TMEM38B TMEM40 TMEM94 TMF1 TMPO TMTC3 TMUB1 TMX1 TMX2 TNFAIP2 TNFRSF21 TNIK TNIP1 TNRC18 TNRC6A TNS1 TNS2 TNS3 TOE1 TOMM70 TOP1 TOP2B TOPBP1 TOPORS TOR1AIP2 TOR4A TP53BP1 TPD52 TPD52L2 TPR TPRN TPX2 TRA2A TRA2B TRAF2 TRAF7 TRAM2 TRAPPC14 TRERF1 TREX1 TRIM16 TRIM24 TRIM25 TRIM28 TRIM33 TRIM56 TRIO TRIP11 TRIP12 TRIP6 TRMT10C TRPC6 TRPM7 TRPS1 TRRAP TSC2 TSFM TSPAN13 TSR1 TSR3 TTC7B TTYH3 TUBA1B TUFM TUSC1 TUT4 TXLNA TXLNG TYSND1 U2AF1 U2SURP UBA2 UBAP2L UBE2E2 UBE2E3 UBE2O UBE4B UBL4A UBN2 UBR2 UBR4 UBR5 UBTF UCKL1 UFD1 UFL1 UGDH UHRF2 UIMC1 ULK1 ULK2 UMPS UNK UPF1 UQCRFS1 URGCP USP1 USP10 USP14 USP15 USP20 USP24 USP31 USP36 USP39 USP42 USP47 USP5 USP54 USP6NL UTP14A UTP25 UTY UVRAG VANGL1 VAPA VAPB VCL VCPIP1 VDAC1 VDAC2 VEZF1 VGLL4 VIM VIRMA VPS13D VPS26B VPS4B VPS50 WAC WASHC2A WASHC3 WASHC4 WASHC5 WBP11 WBP1L WBP4 WDHD1 WDR20 WDR33 WDR43 WDR44 WDR47 WDR59 WDR62 WDR7 WDR72 WDR75 WDR82 WFS1 WIPI2 WIZ WNK1 WRN WRNIP1 WTAP WWC1 WWC2 WWTR1 XAB2 XPC XPR1 XRCC1 XRCC5 XRN2 YAP1 YBX1 YBX3 YEATS2 YIPF6 YJU2B YLPM1 YME1L1 YRDC YTHDC1 YTHDC2 YTHDF1 ZBED6 ZBTB17 ZBTB21 ZBTB3 ZBTB40 ZBTB5 ZBTB8A ZC3H11A ZC3H13 ZC3H14 ZC3H18 ZC3H4 ZC3H7B ZC3HAV1 ZC3HC1 ZCCHC8 ZDHHC14 ZDHHC18 ZDHHC5 ZDHHC8 ZFAND2B ZFHX3 ZFP36 ZFP36L2 ZFP91 ZFPM1 ZFYVE16 ZGPAT ZHX2 ZMYM2 ZMYM3 ZMYM6 ZMYND8 ZNF106 ZNF148 ZNF185 ZNF217 ZNF24 ZNF280D ZNF281 ZNF318 ZNF326 ZNF337 ZNF407 ZNF408 ZNF446 ZNF462 ZNF507 ZNF592 ZNF598 ZNF608 ZNF609 ZNF622 ZNF638 ZNF639 ZNF644 ZNF652 ZNF687 ZNF740 ZNF777 ZNF827 ZNF830 ZNHIT6 ZRANB2 ZSCAN21 ZSCAN29 ZYX ZZEF1 ZZZ3

Column: mmc5.xlsx-Table_S4C-Unnamed_21
Genes (168): ABI1 ACBD5 AHNAK AHNAK2 AKAP1 AKAP12 ANLN ARID2 ASPH ATXN2L BAZ1A BICC1 BOD1L1 BOP1 CARMIL1 CC2D1A CD276 CDC42EP4 CDCA2 CEP41 CHAF1A CIAPIN1 CIRBP CIT CKAP5 CLMN CLN6 CNOT12 CNOT2 DDX3X DENND4C DLGAP5 DOCK7 DSG2 EEF1B2 EIF2AK2 EIF3H EIF4B EIF4EBP1 EML4 EPB41L2 EPRS1 EPS15L1 EXOSC2 FOXK2 FXR2 GBF1 GNL3L GORASP2 HMGN1 HNRNPD HNRNPLL HUWE1 ITGB4 JPT1 JPT2 KDM3B KIAA1671 KIF11 KIF2A KPNA2 KRT18 LARP1 LBR LIMD1 LMNA LMO7 LRRC41 LRRFIP1 LUC7L2 MAP1B MAP7 MARCKS MARCKSL1 MED1 MFAP1 MISP MKI67 MLPH MPG MRE11 MTA2 MTDH MYBBP1A MYLK NCOA5 NDC1 NDE1 NDRG1 NOB1 NPM1 NR3C1 NUMA1 NUP107 NUP214 NUP35 PDCL3 PDXDC1 PHLDB2 PNN PPP1R12A PQBP1 PRPF3 PRRC2C PSMA1 PSMD11 PSMG1 PXN PYM1 RAB6A RABL6 RACGAP1 RBM14 RBM25 RIF1 RPS6KA3 RRP12 RRP1B SCAMP2 SCAMP3 SEC16A SEC61B SF1 SHTN1 SMARCC2 SMC5 SMG9 SNRPD2 SPAG9 SPCS2 SPTBN1 SPTY2D1 SRRM2 SRSF5 SRSF6 SSR3 STK4 SUGP1 SVIL SYNM TAF15 TBC1D5 TCEAL4 TDRD7 TJP1 TNS3 TPD52L2 TPR TRA2A TRIM25 TRIM56 TXLNG U2SURP UBAP2L UFD1 UPF1 USP10 VAPB VIM WAC WIZ WNK1 YBX1 YBX3 ZC3HAV1 ZCCHC8 ZNF281 ZYX
